Source: Rummagene, which extracts columns of genes from supplementary tables. Genes are given as human symbols even where the study used another organism, and not in the table's order.

Genes (5): MDGA2, RPS14, CSNK1A1L, UMPS, GCNT2
Column: btad396_supplementary_data.pdf-2-Unnamed_0
Caption: N such that P(|βj|>N−1/2zq)=1−q. For default values, we suggest zq=3.29 and q = 0.05 (**Supplementary Methods**)  Click here for additional data file

Paper: PMC10326304
